Paper: PMC12903038
Source: Rummagene, which extracts columns of genes from supplementary tables. Genes are given as human symbols even where the study used another organism, and not in the table's order.

Column: ao5c08887.nxml-2-Gene
Genes (11): ACE, ALB, CASP3, EGFR, ERBB2, ESR1, MAP2K1, PPARG, PTGS2, SRC, TNF

Column: ao5c08887_si_001.pdf-1-Unnamed_0; ao5c08887_si_001.pdf-2-Unnamed_0
Genes (10): ACE, ALB, CASP3, EGFR, ERBB2, ESR1, MAP2K1, PTGS2, SRC, TNF
